Gene lists read by software from the paper's tables and supplementary files (Rummagene). Names were converted to human gene symbols, whatever the organism studied; row order is not kept.

Genes (835): ACADM, SMAD2, CLASP2, NUB1, PTPRE, LDHB, HAVCR2, APBB1IP, GCLC, DUSP12, CNNM4, RCOR1, RNASET2, IMMT, YY1, CSTF2, PTGES2, ANKRD22, PSTPIP2, ATP6V1F, TCEA1, ASH2L, TBC1D15, ATP6V1A, TOX4, MYO1G, DAB2, ENOPH1, THYN1, PXK, DBI, MAVS, PAXX, SMARCC2, CD2BP2, NENF, RETSAT, HTT, PLCB2, EIF4E3, SLC29A3, SIGLEC1, VAT1, SCARB2, SOS1, PPP1R21, NDUFB8, FCHO2, GPKOW, HDAC2, SLC35F6, SFXN3, MMP7, ZC3HC1, NOP16, COQ5, ITGAL, LMNB1, NUDT19, ARHGAP30, SCAF4, EPB41L2, H1-10, PPIC, MRPL39, NAA16, DDX60, PPP4R2, RAVER1, ARHGAP15, PPT1, H1-5, SYNE3, ATL1, RTN1, KARS1, SIKE1, IVD, SEPTIN11, PGAM1, TCIRG1, ATP5F1B, LDLRAP1, SP1, ZFYVE16, ARL15, PSMD3, ADA, PLD2, JAK2, RNASEH2B, AZU1, SARS1, HLA-A, GCHFR, FCN1, CBFB, AGPS, CPT2, PRXL2A, RAF1, GOSR2, RBM25, GLA, LONP1, HNRNPU, ECHS1, BCL2L13, ABCF3, PSAP, CRYL1, NSFL1C, GALNT1, ALDH4A1, RRM2B, HIP1, TRMT112, RNASEL, BCAP31, BSG, GOT2, FGL2, HUWE1, TGFBRAP1, FUS, AKAP13, SUCLG2, APOOL, VPS8, GNL3, SCAMP4, PHKA2, SLC25A1, FRG1, ATP6V0D2, PTPN12, SERPINB8, SF3B2, CBR1, GATAD2A, NUDT3, ESYT1, ABHD14A-ACY1, ITFG1, GGH, MBP, PCYOX1, EDC4, SUPT16H, IRF2BP2, ITGB5, SIL1, HSP90B1, PTPN23, MT-CO2, BAK1, C9orf78, ABHD10, FDXR, CCDC88B, DECR1, CPNE3, CD59, GUK1, KMO, PKM, COXFA4, GBE1, SAFB, NFU1, ECI2, CHMP7, SEPTIN9, SNAP23, SET, USP40, TSLIG3A, HNRNPF, GAS7, EIF3J, THOC1, RPS6KA4, TJP2, RMDN3, HEXA, TNS1, GSTT1, SLC9A6, GCLM, TBC1D5, PFDN6, CCT8, ENOSF1, ANAPC1, PSPH, CYBA, SCCPDH, CREG1, BDH2, SLC26A11, CSTB, SPARC, LYSMD2, TSG101, ARHGAP45, NUDT14, DNPH1, PEPD, ANXA6, CDK18, PSTPIP1, DOCK11, GNAQ, MRPS35, PNPT1, PARS2, COLGALT1, DNAJC19, IMP4, MYO5A, TMEM192, SCO2, NDUFS7, PHF6, RARS1, SIGLEC10, GIMAP8, MAP1LC3B, AGPAT4, STRADA, PIEZO1, ACOT9, AFG3L2, ILKAP, ECI1, OAT, LDHD, THEM6, MAPK8, PGM2, H2AC25, ZNRF2, TP53I11, BOLA3, GLB1, SKAP2, SCO1, RNF126, OAS2, RPL10, RBM27, PCK2, ARHGAP12, NUBP1, SMARCA5, SUCLA2, HNRNPA0, UTRN, MRPS9, DPP7, PAN3, MNDA, REL, COX11, SEPTIN8, DCPS, SLC1A4, BMP2K, ARID1A, HEXB, MCRIP1, RHOC, SLC25A35, PLCD1, CRK, SRSF9, LRRFIP1, RELCH, CALHM6, RPL23A, BPI, AMDHD2, POGZ, FNBP1, NUCLEOLIN, LACC1, PRDX3, TMEM126A, INTS3, ZNF185, LILRB3, CLYBL, ATG3, RCN2, CASP1, EMP3, DDX5, JUNB, UFSP2, CARD19, RAB22A, ATP5PB, POLR2B, ALKBH5, PRP4K, OGFR, PDCL3, GHDC, KCTD12, ATP5PF, MICU2, SERPINB1, DOCK7, ME2, IDH3G, DOK2, MPG, RNF40, SFXN2, H2BC18, ATP6V1D, LMBRD1, EFHD2, SDSL, CCNK, CYB5R1, RPS6, ASAP1, CARD9, DHRS7, CHORDC1, SCIN, TOP1, GPC4, SSRP1, TTC38, HMGB2, MROH1, SRSF11, MCU, ZNF326, CMC1, COL6A1, EPHX1, SLC2A6, MRRF, NHLRC3, IVNS1ABP, PPWD1, GPR107, FH, PALLD, ATP6V1H, PDIA3, SNX2, TOMM34, HNRNPR, OGDH, RPS16, BLTP3A, GRK3, MDH1, IRF9, FNDC3A, MTHFD1, RAB3D, INF2, GALK1, VPS33A, USP39, EPB41L1, LAP3, HIBADH, ACO2, AIF1, GATM, KIF13B, FBXL18, PPP6R3, H1-3, ACADSB, LNPK, G6PD, AK3, STAT1, FUBP1, AHCY, RIPK3, TNFAIP2, SRP9, VPS26C, EEA1, RCC2, VAC14, TPCN1, SPI1, C2CD2L, ACSF3, MRPS14, CTTN, EFTUD2, PFDN2, DCTPP1, PLOD1, TUBB2A, STK10, VAPB, SH3BP1, PRDX6, PLAUR, NAMPT, GNB4, TYMP, COQ3, BACC1, UBR5, EEF1D, ABHD16A, VCPIP1, MPC1, ITGAV, ABCD1, CFL2, SDHB, TRAPPC9, BTAF1, MTOR, AIFM1, ACOT13, PPA1, ACADS, STK38, THEM4, MARCKSL1, LGALS2, GTF2A1, IFIT5, IFI35, DESI1, S100A9, SPAG7, DCUN1D3, GDAP1, HLA-B, RPRD1B, CRAT, TOE1, PPFIA1, ACAD8, LSM14A, SQSTM1, SMC3, CHD4, HNRNPC, MPV17L2, PGM3, SNIP1, TELO2, UCHL1, GSTZ1, OPLAH, SUN2, TLR2, TUBB6, PSEN2, FBXO6, NDUFS4, TXN2, SERPINB9, TRAF1, IPO13, RPS2, ERI1, TMBIM1, L3HYPDH, CYFIP1, HSD17B4, ACYP2, MARCKS, SDHA, AVL9, TSR1, RDH11, DNMT1, ACTN1, CHMP2A, ALCAM, SCP2, ACOT1, NUP153, DIABLO, NDUFAF3, SIRT5, CD274, GPD1, CORO1B, MRPL13, FTH1, MTCH2, CCT4, TP53I3, TPRG1L, SLC27A1, RIGI, COQ8A, ANXA2, PARP1, TAF9B, CHTOP, MGST3, CFAP20, FGD3, CKAP4, NCEH1, ACAT1, PREX1, PNN, TMEM205, NAGA, GNPTG, DIS3, HSD11B1, DGKZ, CHIT1, SNX5, DDAH2, PLIN2, PTPMT1, ANKRD28, OMA1, RBM8A, SLFN5, SNTB1, TIMMDC1, CYP27A1, API5, AHCYL2, CTSZ, GIMAP7, RABGGTA, ABI1, MARCHF5, DDI2, MAP3K3, TUFM, DLAT, RCSD1, SEPTIN7, THRAP3, CALU, SLC25A6, SRSF1, IFITM3, ARRDC1, INPP4A, TRAPPC2L, CPQ, MMAA, VWA8, S100A12, CSPG4, NFKB1, GSS, PSIP1, CRYBG1, FAM3C, RAB42, SLC25A29, SLC27A3, SMARCA2, CNIH3, ASMTL, AHSA1, MTMR10, ARPC5L, RASA1, SLK, UQCRC2, AKR1A1, ARHGEF1, AKR7A2, LRRK2, NUDC, PBRM1, ACOT8, CASP7, AP1S2, DHRS7B, CARS2, ANKRD44, CORO1C, PEBP1, RSF1, SRR, AK2, RRP1, EIF4H, MRPL18, NUP88, G6PC3, SUGT1, F11R, UCHL3, ATP1B1, VSIR, COXFA4L3, EIF3G, NLRX1, MB21D2, RBM10, N4BP1, SNX18, RBM15, SRRT, SMARCD2, BLOC1S2, HLA-DPA1, DHX32, VWA5A, GBP5, SLC37A2, PSMD4, RNF213, NNT, GRK6, NPL, SRRM1, FKBP4, SSR1, SPG11, CS, ALDH5A1, ABCB10, COPS7B, MAT2B, MAX, TWF1, FARSB, COG6, PDHX, IARS2, GLUD1, POLE3, ARHGAP25, BST1, MSR1, RABGAP1, BPNT1, TXNDC12, TMPO, PPFIBP2, ACIN1, MPP1, PGRMC1, PRCP, U2SURP, CD163, CSNK1A1, DLST, EEF2K, UQCRC1, IDH3B, PSMA1, RPP38, DIAPH1, HMGCL, FRMD8, EXOC4, ACSF2, PRMT1, DENND4C, PDS5B, PHYKPL, VPS11, GOLGA7, CEBPB, PPP6R1, KCTD5, LGMN, PGM2L1, ICAM1, GNAS, ALDH3A2, IBA57, FIG4, RABL3, DCTN4, ISY1, ACTB, MTMR1, MCCC1, USP10, PGPEP1, TRPV2, GGPS1, WDR91, PBXIP1, TMX4, SH3BGRL, DOP1B, STK4, DNAJC7, HSD17B12, PLA2G15, HECTD3, PDHA1, WDR82, NOL3, MBD2, COX7A2L, PCCA, ALDH7A1, SIDT2, SLCO2B1, ALDH1A1, PCCB, AP3B1, DBT, MTA2, TOMM40L, SLFN11, NDUFS8, ACO1, PTGR3, ALDH1A2, WDR7, ASPSCR1, FAS, PC, GK, ANXA1, RMDN2, ATP5F1D, SON, LASP1, APOL2, SH3KBP1, NCK1, NBEAL2, SNRPE, IDH1, DGAT1, WAS, LMAN2L, ECHDC1, CORO1A, NAPRT, DDX27, PLXNC1, RMND1, DDX24, HK3, GIPC3, ADCY7, TIGAR, MED15, SPATA13, NDUFS3, CDC42BPB, PCBD2, IRF3, OXR1, GCA, SMARCE1, HACL1, ADPRH, COQ6, LIMD1, IFI16, PHF5A, SMCHD1, DDB2, PHGDH, NAXD, RAB20, XRCC1, GPRIN3, SUMF2, PTGR1, HLA-E, GMPR2, AKAP8L, ARHGEF10L, MLST8, STK11IP, ABCB7, ANXA4, CYP1B1, ALG11, DDO, GABPA, BCKDK, SAP30BP, PPA2, PTGR2, LUC7L, HSDL2, AKAP11, FMNL2, ATP5MF-PTCD1, TBC1D1, RDH13, INTS7, DEK, TRIOBP, HMGB1, FHL1, COG5, ALYREF, GUSB, AGL, LSM12, ATP5F1A, DARS2, SART1, UQCC2, RNF13, CAMK1, HYOU1, RAD21, CSRP1, RNF170, RNF14, GALE, GLTP, SMIM7, EXOC6, STX2, GTF2B, ACAA2, MAP7, S100A8, STING1, POLR2A, MCMBP
Column: 42003_2025_8765_MOESM4_ESM.xlsx-Proteins-Gene_Symbol

Genes (620): ME2, ENOSF1, YY1, TRAPPC2L, CPQ, ACSF3, CHMP2A, ACTN1, NDUFS8, GTF2A1, LMAN2L, USP39, SMCHD1, TIGAR, SLC37A2, EEA1, PTPN23, SMARCE1, DNAJC7, PPFIA1, RARS1, THEM4, NUDT19, GIPC3, STK11IP, SIDT2, CPNE3, SRR, NPL, ANKRD22, RBM8A, ABCF3, AK2, RPL23A, SAP30BP, PLIN2, EIF3G, GGH, ACYP2, SIGLEC1, PSPH, RMDN3, CD59, TRPV2, PFDN2, SLFN11, FKBP4, PPA2, TRAPPC9, AMDHD2, TNFAIP2, CORO1C, BDH2, NOL3, TNS1, EPB41L2, TELO2, SPATA13, PDIA3, BCL2L13, PTGR3, H1-3, SRSF1, TUBB2A, CHD4, HSDL2, RABL3, ARPC5L, TWF1, TCEA1, RELCH, CYP1B1, CARS2, GUK1, RHOC, PDHX, SYNE3, SLC35F6, STX2, RNF126, SSR1, RAB20, HIP1, TXNDC12, PNPT1, S100A8, CARD9, GPKOW, RPS16, ACTB, CAMK1, ACO2, VPS26C, PHKA2, RPRD1B, INF2, L3HYPDH, CORO1A, VWA8, PLOD1, HNRNPC, OAS2, OMA1, SLCO2B1, PCCB, C2CD2L, MAP7, S100A9, RAVER1, GNB4, PCBD2, MCU, GDAP1, KCTD12, ABCB10, RABGAP1, MTMR1, GOLGA7, AGPS, SEPTIN11, COPS7B, DENND4C, RPS6, EEF1D, USP40, RNF170, THEM6, HAVCR2, APOOL, HNRNPA0, ACAT1, SF3B2, TP53I11, GBP5, PARS2, GOSR2, N4BP1, H1-5, SLC25A6, ADPRH, COX7A2L, SLFN5, CD163, TSR1, CRYL1, PDHA1, PPFIBP2, RTN1, CSPG4, MPC1, IVD, LDLRAP1, EMP3, MCRIP1, PXK, PDCL3, H2BC18, LMBRD1, SRRM1, GATM, ACOT8, SUCLG2, MED15, ACOT9, TMEM126A, PBRM1, OPLAH, CCT8, MBD2, ASAP1, MTOR, CYB5R1, AP3B1, U2SURP, NHLRC3, ATP5PB, ISY1, NUDT3, PGM2L1, CTSZ, TBC1D5, RMND1, TOE1, SP1, LYSMD2, DPP7, COQ8A, PTGES2, SLK, UQCRC2, MMAA, MAVS, SLC29A3, CASP7, PTGR2, GRK3, EIF4H, SNX5, MCMBP, MARCHF5, DIAPH1, MYO5A, RAD21, SMARCD2, SKAP2, COQ6, NAMPT, IFI35, DECR1, DARS2, DOCK7, ASH2L, CFAP20, VCPIP1, RMDN2, IFI16, ECHDC1, LILRB3, GIMAP8, PHF6, FUBP1, TOMM40L, VAC14, SSRP1, MTHFD1, LMNB1, SUCLA2, MARCKS, RNASET2, LACC1, OAT, ACADM, SNTB1, RDH11, COQ3, GPRIN3, PPT1, NDUFS7, ABHD10, NBEAL2, EXOC6, RETSAT, HSD11B1, DHRS7, DCTN4, ANAPC1, DOP1B, ECI1, NAXD, SLC25A35, CRAT, UQCRC1, DBT, PPP4R2, PSIP1, G6PC3, PEBP1, CCNK, BST1, NUDC, GSS, SMARCA5, GALNT1, ABCD1, EEF2K, MMP7, PLAUR, EFHD2, PSTPIP1, HSD17B4, STAT1, RNF13, ACOT13, ALDH1A2, ARRDC1, FAS, HDAC2, DDI2, PSMA1, WDR91, CMC1, DBI, PPP6R1, DIABLO, PSMD4, CEBPB, ABHD14A-ACY1, TMPO, RCSD1, FIG4, SERPINB8, SPAG7, ALYREF, HNRNPU, SRSF11, VPS33A, KARS1, HECTD3, NDUFS4, SLC26A11, ENOPH1, JUNB, EXOC4, MRPS9, AIFM1, SRSF9, DDB2, ACAA2, SLC25A29, APBB1IP, PCYOX1, FCN1, ALDH3A2, GCLM, SCO2, ASMTL, TUBB6, COXFA4L3, DESI1, FBXL18, PSEN2, MRPL39, COG5, CDK18, PGRMC1, MARCKSL1, SLC9A6, DNMT1, MB21D2, MSR1, TOP1, RNF213, AHSA1, ITGAL, SERPINB9, BLTP3A, THRAP3, NUB1, CD274, CBR1, PLA2G15, CCT4, CSTB, PRCP, AKAP8L, FH, NCEH1, PTPN12, IRF9, PGM3, NFU1, AGL, KCTD5, LRRK2, SNX2, CRK, SUPT16H, CLASP2, FDXR, LDHB, RPS6KA4, EIF4E3, INTS7, TMX4, C11orf58, FBXO6, GPC4, IFIT5, ATP6V1H, IPO13, SARS1, TAF9B, DDO, GLA, TPRG1L, AVL9, TMEM192, HTT, RCN2, RNASEL, ACSF2, BTAF1, OGFR, AKAP11, NOP16, SNRPE, CNNM4, CORO1B, MRPS14, GK, BMP2K, KIF13B, COL6A1, EPB41L1, SDHB, CRYBG1, TSLIG3A, THOC1, COQ5, STK4, IARS2, IBA57, TOMM34, MYO1G, RPP38, CPT2, NUCLEOLIN, MBP, TP53I3, GNAQ, MGST3, LIMD1, SH3KBP1, BACC1, ITGB5, UQCC2, RAB22A, LNPK, SCIN, RBM27, TIMMDC1, APOL2, GPR107, ANKRD44, TXN2, SCO1, PPP1R21, SET, PHYKPL, AHCY, LUC7L, ALKBH5, SMC3, MRPL13, ABCB7, AGPAT4, COLGALT1, SMARCC2, NDUFB8, BOLA3, LSM12, PLD2, AKR7A2, ANXA4, PGPEP1, SCARB2, RNF14, C9orf78, ANXA6, SRP9, POGZ, NNT, MPG, SRRT, DHRS7B, SMARCA2, NFKB1, ACOT1, POLE3, DDX60, ICAM1, RPL10, ATP5PF, ATP6V1F, IFITM3, CASP1, ARHGAP15, ADCY7, ASPSCR1, PRDX3, FHL1, RASA1, SIRT5, USP10, IDH3B, ACIN1, ATP5F1D, RAB42, GGPS1, ARHGEF1, GSTZ1, MLST8, COX11, NSFL1C, GBE1, SFXN2, LRRFIP1, BPI, GTF2B, ARHGAP30, AFG3L2, POLR2B, ATP5MF-PTCD1, DCTPP1, RIGI, PALLD, FAM3C, STRADA, SFXN3, PBXIP1, OGDH, SCP2, PEPD, IRF3, SIKE1, CSTF2, MROH1, EPHX1, DLST, SART1, RRM2B, NUBP1, HSP90B1, SLC1A4, UCHL3, RBM15, TTC38, PNN, DHX32, RBM25, LDHD, EIF3J, CHMP7, NENF, UBR5, ARL15, SIL1, DLAT, HMGB2, KMO, SPI1, PPIC, CREG1, ATG3, CSNK1A1, DUSP12, TSG101, CYBA, FNBP1, ATP6V1A, TRIOBP, ATL1, HACL1, GCA, REL, PPP6R3, ILKAP, TRAF1, AK3, SNIP1, CHTOP, GUSB, NAGA, PHGDH, MAP3K3, ZNF326, H1-10, S100A12, TOX4, FRMD8, STK10, GNL3, ALG11, SPARC, PLXNC1, GCHFR, MPP1, PLCB2, TGFBRAP1, PSMD3, GLB1, PSAP, DEK, RCOR1, DNPH1, DOK2, SCAMP4, SAFB, PDS5B, DOCK11, AHCYL2, IMP4, PSTPIP2, NDUFAF3, ACAD8, ITFG1, FCHO2, FARSB, CSRP1, LAP3, MAT2B, GNAS, HEXB, RNASEH2B, ANXA2, UTRN, CHIT1, NUP88, SOS1, SDHA, UFSP2, PCCA, DCUN1D3, IDH3G, CNIH3, NUDT14, CALHM6, ATP5F1A, PGM2, SLC27A1, SERPINB1, GALE, THYN1, HSD17B12, RSF1, MRPS35, CYP27A1, ZC3HC1, IVNS1ABP, HMGCL
Column: 42003_2025_8765_MOESM4_ESM.xlsx-Proteins-Ensembl_Gene_ID

Genes (1748): TMEM161A, DCTN4, PSEN2, SCO2, MYO1C, SNX2, RBM27, PLA2G15, SLC1A5, GATM, FDXR, DHX9, PNKD, SLC9A6, ZFYVE16, ARHGEF11, RPS18, FUCA2, ZFPL1, EDC4, FAM50A, ABHD14A-ACY1, BORCS5, PIN4, SF3B3, GSS, HLA-F, PPA2, SNTB1, NUBP1, EIF3E, SNRPB2, PSPC1, NDUFAF3, HNRNPUL2, COX20, LYST, SDC2, DNM2, RASSF5, DDX3Y, GBE1, CPSF6, MYCBP2, ACAT2, MTHFR, TREX1, EXOC7, VSIR, ARHGEF2, HLA-A, ATP6V1D, NSUN2, SPR, IGSF6, PPP1CC, ACBD3, STX11, RPL4, RPS19, CKAP5, NAPA, DDX42, ECSIT, CPEB4, RPL23A, GNAI2, PON2, SNRPD3, BLOC1S2, ERMP1, EFHD2, RAB34, ZNRF2, PAXX, DDOST, S100A8, PPP6R1, TOP1, TMEM222, NPEPPS, AP1S2, WNK1, SAMD9, GNL3, HSD17B4, NCOA5, LGALS1, C8orf82, ILF3, SEPTIN7, IRF2BPL, UBE2L6, HERC4, STUB1, HK3, HSPH1, H1-4, G3BP2, VPS8, UBXN4, MGLL, RILPL2, PPP1R21, DOCK11, EIF3F, MVK, TKFC, RRAGA, TAX1BP3, ATIC, CSTF2T, PDLIM2, GALE, KMO, MPI, EPB41L1, PPP1R12A, CPNE8, DIS3, TCERG1, AKR7A2, MTHFD2, DHCR24, RNF13, RTN1, AP1B1, IQGAP2, SEL1L, HSP90B1, GET4, DCPS, CRYBG1, CTDP1, MARCHF5, STX4, PARG, MTAP, VPS50, PHACTR2, TMCC3, DHRS1, S100A11, BPNT1, ACSF3, NUCB2, TRIM33, EIF4H, TMEM126A, TMCO1, H2BC18, RAD21, TMEM205, SELENOT, BDH2, OXR1, POLR2I, PTPRJ, ATP2A3, DNAJB12, ZNF326, SLFN5, PSMB10, LSM14A, CHMP4B, ZNF547, MON2, MAT2B, NACA, DDX39A, SNX5, MCCC2, FDX1, ARHGAP1, TFCP2, ZYX, SLC25A11, CARD16, UPF2, MREG, ITPRIP, SEC11C, PHF5A, RPS2, HTATSF1, TOM1, ALOX5AP, LBR, PPT1, ENTPD1, OAS2, BECN1, NACC1, EOGT, NLN, SART3, PEA15, XAB2, AHCYL2, CDK9, GUK1, SNX30, NUP93, GTF2A1, AFG3L2, NCBP1, MYBBP1A, TUBB2A, HLA-E, HSD17B10, ALCAM, PPP4R3A, BAG2, PSMA1, ACTN1, FCGR2A, NUP88, DHX16, HACD3, AVL9, ICAM3, COMMD6, MAP7, EIF5B, NUB1, NUDT5, DDX21, PTGR3, RDH13, COG1, AP5Z1, UFSP2, SEPTIN8, NAGA, OGFR, PEX19, ME2, FBF1, DDX6, CTPS1, FAF1, EXOSC7, FKBP9, UBR2, LARP1, STK26, GPD1, CCDC22, SP100, BROX, ALYREF, GLG1, FNDC3A, MTA2, UBE2O, PRPF8, HEBP1, SNX4, PGP, NECAP1, TOP2B, RPP30, POLR2A, HOMER3, NAGK, RBM15, RBM7, RASAL2, LCMT1, RPS19BP1, DNAH9, FXR2, WDR7, SAE1, STX12, SLTM, SRI, EXOC1, ACADSB, RPL34, ATP13A1, PRXL2A, RCBTB2, DGKA, TAPBP, UCHL5, NHP2, NOLC1, MTCH2, SMDT1, RPL13, SAFB, MYO1G, ANXA11, AP5B1, TSC22D1, COXFA4, LDHB, TMT1A, METAP1, EIF2S1, ACACA, EEA1, HP1BP3, GOLGA2, STAM, MPC2, ZC3H14, ACO2, SHC1, TXLNA, NUCLEOLIN, ALDH7A1, MAPKAPK2, LDHD, PLXND1, TIAL1, TOLLIP, SNX3, CD44, SLK, SQSTM1, ATP6V1C1, BMS1, USP4, DNTTIP2, LYSMD2, ACAT1, RBM47, EPN1, F11R, NDUFB4, ACSF2, NNT, RDH11, ELOA, CAST, PNN, RPA1, BCAP29, SDHA, NAT10, CCAR2, CSRP1, EXOSC9, SAP30BP, SPRYD7, NTAN1, FRG1, MAEA, CPNE3, POLR2C, GTF2I, TMX4, CD99L2, KIF13B, SLC25A6, GSTT1, SCYL1, CD2BP2, AK2, RBM26, AKR1B1, USO1, FUBP1, DDX17, PAPSS1, MACF1, TTC38, C16orf54, OSGEP, GLOD4, DHRS7, PHAX, PPTC7, CHTOP, ARSA, SCAMP4, DGKZ, MRPL39, RMDN2, CYP27A1, TKT, ILK, SLC25A20, RNASET2, MSR1, RBM19, SRSF4, RAB5B, ARF6, BTAF1, HNRNPDL, PARS2, XPO1, ANXA6, DAGLB, TRMT112, HDAC2, WDR5, SUPT16H, STXBP3, SSB, TMEM14C, PPP2R5D, G6PD, ZFYVE21, WIPI1, RAB4B, PSMA4, PADI2, BUB3, PBDC1, RETSAT, RTF1, VPS26B, CBX3, GOPC, RABEP1, ADRM1, RPL28, CNP, H1-5, QNG1, SEC61G, DLAT, EPHX1, ATP6V0A2, PRXL2B, GATAD2A, SAMM50, RCC2, VCPIP1, ENO1, ALDH5A1, ISCU, CD9, NELFB, TBC1D2, PUF60, MTIF3, PTGR1, NES, EIF2S3, ACSL4, DDAH2, GARS1, GLB1, PTPN12, ATP1B1, POP1, DNPH1, RACK1, CCS, DNAJC8, RNF14, NUFIP2, H6PD, PTGES2, RCSD1, KEAP1, PGRMC1, MIDEAS, USP14, EMG1, HMGCL, SLC31A1, SPAG7, STRAP, IDNK, SLC27A1, TMED8, FEN1, CAPZA2, PALLD, ALDH3B1, TNFAIP2, CASP1, NDUFA2, MDH1, SYS1, ERI3, CMPK1, SUN2, TOMM40L, HADHB, SRXN1, PATL1, RAVER1, NUDT9, HLA-DQB1, PLIN3, TOR2A, SPTLC2, HAT1, WDR82, ECHS1, FKBP4, HSP90AB1, SCRN1, PEX3, ATP1B3, TP53I3, GPKOW, CHCHD3, RPL29, RSU1, ITGAV, HARS1, DPP7, GRK6, LETM1, CEBPZ, THOC7, AKR1A1, TMCO4, SRSF7, SDSL, LCP2, OARD1, NUP153, KHSRP, MNAT1, RAB18, CD84, ABCB7, PDCL3, MRC2, GOT2, GSTM3, CAPN1, SEPHS2, PLIN2, ADSS2, SCARB1, CPSF2, ARID1A, GUSB, ST6GAL1, FAS, PFDN6, ANKRD13A, ALDH9A1, CD48, APP, CREB1, ATP5PB, LRRC25, CYRIA, POLE3, RPL18A, UCHL3, EIF2A, RIGI, SRSF1, EEF1D, GRHPR, STRN4, TBC1D9B, TUFM, ARHGAP12, SLAIN2, DNAJC11, BCKDK, MPG, CEBPB, RPS14, DCTN6, SDHD, GID8, SMARCD2, NEK6, SIKE1, WAPL, TRAPPC10, GOLGA7, G3BP1, PBXIP1, GSR, SCARB2, RPS21, TPR, CERT1, PIEZO1, LXN, LACTB, GSTP1, WDR47, KPNB1, YARS1, CDIPT, AP2A1, WDR91, NAA50, SNX6, GNPDA1, NHERF1, STX7, CARD9, GTPBP4, BLVRB, GPX4, ADAMDEC1, CSTB, EIF2S2, ATP5PD, BZW2, DHX15, UMAD1, RBM12, GSPT1, SHMT1, TIA1, ACOT13, RPS28, SULT1A3, CTBP2, WDR1, SMPD2, SPG11, PFN1, ATP6V1F, NUDT14, DENND1C, PC, PGM2, VASP, CORO1C, KCNMA1, ATAD1, DNMT1, SUCLA2, EFTUD2, RTN4, PHYKPL, PIK3CB, SMC3, FKBP5, BTF3L4, FKBP15, MYO5C, CSTF2, VPS35L, PDLIM5, RPS27, LPP, ESYT1, CNPY4, NACA2, HLA-DRB1, HEBP2, IL4I1, GSTZ1, SLC38A2, CDC40, RBMX, RANBP1, CPPED1, SSRP1, DECR1, USP19, TLN1, MYL12B, EIF4G2, PML, ANKRD44, LAMTOR5, TBC1D5, WDR43, VPS41, HMGB2, SCAMP2, NUDT19, ABI1, AMDHD2, FAM20C, ERLIN1, ATP5ME, OS9, UBE2G1, ACOX3, API5, ANP32E, KYNU, COQ3, CRYL1, IFI16, HSPA5, NUMA1, SMARCA2, CEP170, COMTD1, VPS11, CEP250, OGDH, NIPSNAP2, RPS9, CAB39L, GNB4, DHPS, TBC1D23, CERS5, SEC23B, TIMM13, DNAJB11, KARS1, CSTF3, HMGB3, RABL3, TMPO, VAMP3, XPOT, DOCK8, ACYP2, UCHL1, PLEKHM2, TNS1, THEM4, IRGQ, APBB1IP, CHORDC1, RAB1A, AKAP8L, SLC25A35, RABGEF1, GMPR2, TXN2, TMX1, NFKB2, CARM1, LMBRD1, RAB20, KCTD12, SARS2, ACADS, LGALS3BP, RFX5, SH3BGRL, RRP1B, PARP14, AUH, PREP, UGDH, MRPS27, ARMC10, GCHFR, GAPVD1, MPC1, EPB41L2, TNPO3, STAT2, LARS1, RPS12, PSMB5, EXOSC10, AP5M1, FNTA, PRDX6, GIMAP8, HSD17B12, NAPRT, FGGY, TNIK, ATP6V1H, RUVBL2, PTGR2, NPEPL1, TUBB, CHD4, NOSIP, ALDH6A1, RAB22A, TAB3, YBX3, AP3D1, TRAFD1, CUL1, UBQLN1, SLC25A40, ATP5MF-PTCD1, TOR4A, SAMSN1, GABPA, PGRMC2, NCK1, ATP6V0D2, PDIA3, PPM1F, MKNK1, SRRT, HIP1, TUT7, RIPK2, CIAO2A, EML4, VPS35, GK, RANBP3, CYB5R3, COMMD4, SPCS1, CSTF1, CD274, PRP4K, GCA, TOMM34, TGFBRAP1, ETFB, CASP6, CD81, STK10, S100A9, PLOD1, ANXA2, SLC35F6, MAPRE2, ACAD8, SLC25A5, GPC4, RAB5C, SON, ABCD1, CNDP2, IRF2BP2, RPL3, GLYR1, DECR2, TRIOBP, ATP5F1A, EXOSC1, RAN, PPP6R3, ALDH1A2, MGST3, CTSS, TSR1, OTUD6B, LASP1, DNAJC5, FLNA, ASH2L, AAK1, RETREG2, RTCA, HS1BP3, SETD3, RBKS, NBEAL2, RRAGC, LRRK2, NDRG3, SLC29A3, IVNS1ABP, RSL1D1, ARFGAP3, IRF3, YTHDF2, FABP4, ALDOC, CELF2, LMNB1, PDCD5, BCL2L13, ITGB1, CNNM4, RALGAPB, RPS6, COMMD9, ATXN3, KDM1A, U2SURP, PPP1R11, DHX32, DDX39B, ALG5, SF3B5, ETF1, CSTA, FCGR2C, DNAJB6, NT5DC1, SLC25A1, PFDN2, PLRG1, NEK9, MNDA, LYSMD3, ISY1, MTHFD1, ECI1, THRAP3, RPL5, DBI, UBTD1, RPL30, IDH1, HDHD2, XRCC5, DNAJC2, DDX27, PCBD2, MTX2, HNRNPC, PDXK, HIBADH, PIP5K1C, DCAF7, ETV6, PDS5A, RCOR1, PDIA4, NXF1, DERL1, RMDN3, SCIN, SKP1, PGGT1B, REL, CD68, CAP1, MAP1LC3B, GSDME, MCU, AGL, MLYCD, EIF2B4, ATE1, SNRPA1, NME3, VDAC2, CNIH3, FAHD1, HLA-DPB1, VWA8, PSMB8, USP7, HNRNPA0, RPS3A, TSLIG3A, ABCB10, PLEK, VPS18, TMX3, COX11, AIFM2, HMGB1, SGTA, ITGB5, HTT, BCAT1, PCM1, ACAA2, ZFYVE26, SEC16A, AHR, PEPD, SCRIB, GLS, SPCS3, NFYC, CPSF1, PLCD1, LSP1, CARS2, BCL10, AGAP3, CRYZ, CELF1, NUDCD1, LUC7L, GSDMD, SMARCE1, NENF, HLA-C, DDX3X, LSM4, SPEF2, HDGFL2, IBA57, NAXE, GGA2, PPFIBP2, ANO6, RPS26, HPCAL1, H3-7, TOX4, SMARCC2, TDRD1, MICOS13, NCBP3, CS, FTH1, PNKP, AP5S1, ABHD10, GLUD1, ALDH4A1, DPYD, SUPT6H, ELAVL1, PRPF6, RNF214, AHNAK, RPRD1B, RPS3, SUCLG1, HSPA4, CKAP4, NAXD, ATP5F1B, HECTD3, ALOX5, GAA, MICOS10-NBL1, SGSH, FAR1, DCAKD, ATG3, RNF40, AIFM1, ALDH1A1, TCEA1, SMAP2, SMU1, ACADM, PSMA6, CLYBL, ABHD3, ADI1, PDLIM4, MGMT, PCNA, VWA5A, ERH, RFC4, TMEM38B, RPL11, STRN3, CORO1A, FIP1L1, CREG1, CLIP2, RNF170, ATP5MG, GGACT, IFI35, ABHD11, STARD3NL, PPP1R8, RPS25, CBFB, DUT, ISOC2, ZC3HC1, HEXA, POLDIP3, NADSYN1, TMEM192, DDX5, PSAP, TAPBPL, FABP5, LGMN, HAAO, NAA25, ZNFX1, AZU1, MTOR, PLD1, GNA13, KPNA2, PDAP1, CYGB, ARPC1B, ATP6V1E1, EHD1, PLEKHO2, TARDBP, GNPTG, ZMAT2, VCL, CCDC6, RCN1, MBD2, PAK1IP1, RPL12, USP47, SIAE, RPSA, CETN2, VAT1, TOMM70, ADPRH, GCSH, HAGH, DHX38, CWF19L1, FMNL1, RPS16, AP2A2, ACO1, DENND10, DENND4C, NCEH1, RRP12, MATK, TES, USP10, ITPA, RAB3GAP2, FIG4, TWF1, P2RX7, LSM12, HLA-DRA, WDR77, NONO, AP3B1, STIM1, TRAPPC9, CDS2, H1-3, FDX2, PPIL2, LUC7L2, MCCC1, DNAJC13, SYMPK, RPL19, CLN6, GNPDA2, PRDX2, VPS26C, MAPK8, PAFAH1B3, RALY, ACSL5, GDAP1, CCDC88B, IL1RN, SNRNP70, SERPINH1, FHL1, GGH, SMARCA5, GOLIM4, SSR1, NANS, COMT, ACTR1A, MARCKSL1, RPS10, ATXN2L, HSD11B1, DKC1, TOR1A, TYMP, SMG8, CARD19, SRP9, RBM17, UBL7, NUP188, METTL26, NUP98, FMNL2, TRAF1, IRAG2, PCCB, PHLDB1, XPO7, ATP5PO, HNRNPA1, ENOSF1, CDK18, DBT, PSPH, CLUH, WDR37, GALNT1, SNRPF, MGST2, CCM2, ACSS2, KCTD5, SLC37A2, CACYBP, CPT2, BPI, CTTN, EMC2, TGFB1, SEPTIN11, BCCIP, MAFF, PCK2, SORD, FNBP1, GDE1, DOCK7, GEMIN5, RBM4, THOC6, TMEM165, LRMDA, RPS24, AHCYL1, PA2G4, SEC63, RPL38, PDLIM7, SCP2, DLST, PPP1R7, MICAL1, HNRNPH1, SLAMF8, DTX3L, ASAP1, PPIC, SNX12, DERA, DARS2, IARS2, RAF1, CES1, CCNK, SRSF11, YBX1, VPS16, WARS1, JPT1, NAA10, ALDH3A2, DHRSX, TMED3, NFKBIE, ZC3H4, FBXW11, EXOC2, EMC10, CD163, SF3B2, HLA-DPA1, TPRG1L, IRF9, RIN3, ANXA1, RRM2B, MTM1, EBNA1BP2, SLC27A3, PLAUR, INPP5K, ACOT1, RAB43, CSNK1A1, NOL9, LIMK1, RPS29, MPV17, PDS5B, ACIN1, GIPC1, MLST8, MRPL22, SNRPG, BST1, RTN4IP1, SLC25A3, GPD2, RNPS1, ITCH, GLMP, PRCP, GPHN, DTX2, CNPY2, HINT1, ABHD16A, ENOPH1, SRRM1, COMMD8, MRTO4, NCF1, PPCDC, LIMD1, ANKHD1, POLR2B, IGF2R, SCAF11, SSR4, MYO1D, LYPLA1, LNPK, MPV17L2, CASP7, BORCS7, PTER, TIGAR, STK11IP, RRP1, LONP1, SNRNP200, LPXN, PLEC, SKIC3, SEPTIN9, LILRB4, DDX18, EIF4EBP1, VAC14, PRKAA1, CRAT, LMAN2L, WASHC2C, FCHO2, CCRL2, MARK2, CHMP2A, JUNB, THOC1, DCTN1, PDHA1, H2AC25, SP1, PCYOX1, PES1, PBRM1, GALNT7, FERRY3, ACOT9, DHRS7B, FH, PITPNB, NUP210, TCIRG1, ADAP1, ANKFY1, SRRM2, SMS, SNRPD1, PFKP, PABPC1, CLASP2, NAMPT, MYO5A, CALM1, SIGLEC7, MRPS2, TARS2, SRP19, BACC1, ATP6V1A, OCRL, ELP6, GPRIN3, NR3C1, ANXA4, EIF3J, RSRC2, DAZAP1, DSTN, RAB42, NUDT18, CANX, ARHGAP25, CNOT3, RBBP4, FRMD8, CAB39, LPCAT1, SRR, TANK, PTPN23, SH3BP1, MPP1, KGD4, KTN1, PCCA, SF3B4, LYPLA2, FOXK1, DOK2, LIMD2, ACTR3, CYB5R1, SHFL, PRMT1, CPSF3, CDKN1A, UNC119, NPL, PTPN18, MATR3, ZFAND5, CRELD1, CDK5, DEK, TALDO1, WAS, CNOT10, SRP54, CDK11B, ARFGEF1, ZC3HAV1, MMAA, CHMP3, HSDL2, VTI1B, UBXN7, DRAP1, SCD, STRADA, BORCS6, SLC49A4, USP25, TECPR1, SLC25A29, TSPO, IVD, HNRNPA3, CLEC12A, TMF1, MRPS31, SPI1, ESD, BLTP2, IMPA1, MAOA, LTN1, S100A12, CCT8, ACTL6A, EIF3G, UPP1, RBM10, RARS2, PUM3, ATP6V0C, LPGAT1, GNE, PPOX, CYP1B1, PLXNC1, TBL1XR1, PNPT1, CRK, SWAP70, FNDC3B, PLAU, TPCN1, RAB3D, P3H1, HS2ST1, VAMP5, MGST1, RBBP7, GMPPA, RPS27L, HNRNPAB, APOOL, SH3KBP1, RPL15, RPL10, ADA, IMMT, LRRFIP1, SNW1, STAT3, SLC12A2, PTPRE, SLAMF6, ATF3, HDHD3, GNAQ, GBP2, SAMD9L, MDH2, FCN1, OTUD4, SRPRA, NRP1, MMP14, RPL7A, RBM28, SLC35A4, SIRT5, HNRNPU, ATP6V1G1, TAOK3, EPS15L1, ABHD6, PFKL, SERBP1, PRRC2C, RNF31, PQBP1, SERPINB8, RBM8A, GBP5, ARAP1, WDR12, INF2, SCCPDH, RPS4Y1, CD59, CTNNBL1, ATP11B, ATP5PF, RPAP3, CHID1, RANBP2, RBM25, VPS33A, DCTN2, MAVS, PSMA5, RPL6, PSMA7, VAPB, NCF2, TMBIM1, RNF7, DHX36, UGGT1, APOBEC3G, PGPEP1, LUZP1, WDFY4, CLEC16A, PPP6C, UBTF, CGGBP1, PWP2, QTRT1, CALU, STK4, MFAP1, VPS36, ZCCHC8, ATP5F1D, EIF3K, LRRCC1, GCLC, HTRA1, TFRC, COQ8A, THOC2, SART1, NLRX1, EDC3, UQCC2, CBR1, YLPM1, WTAP, ACSL3, PDHX, ACOT2, BIRC6, RPS8, WASHC5, NAV2, NSA2, RNPEP, ZRANB2, RAB4A, ACOT11, SULT1C2, CD180, EIF4A3, TBL3, BAK1, TRAPPC2L, CPNE1, ARHGAP45, DDX46, LEMD3, HNRNPA2B1, MROH1, APPL1, LARP7, ALDOA, UFC1, GART, ALG1, PEBP1, SFXN3, PLCB2, RUFY3, PTGDS, LAP3, CDC37, OSBPL11, PIP4P1, JAGN1, TRPV2, PGM3, XTBD1, TMEM258, ERP44, SIL1, TBC1D10C, SCIMP, GXYLT1, VPS25, MMS19, MITF, DCTPP1, TIMMDC1, PPWD1, SF3B6, NUDT21, TBCD, AHSA1, MINDY1, MRPS14, LDAH, HEXB, TRIM28, TRIP6, HYOU1, EXOC4, DDX41, BCAP31, FTSJ3, ATXN10, SERPINB9, CHIT1, PHB1, SARS1, SMARCB1, PHB2, XRCC6, UAP1L1, ARPC5L, PRPF40A, DNHD1, SUMF2, PSTPIP2, PRPF31, CWC27, SNRPB, HNRNPM, HNRNPK, PRDX3, TK2, EXOSC2, AHCY, ZNF185, RPS20, YY1, TBCB, THOC3, AK3, TMEM70, MX2, TXNDC12, SUCLG2, ICAM1, SRP68, DESI1, RNF213, CORO1B, ADGRE2, OSBPL9, HNRNPD, DCTN3, LSM7, DIAPH1, FAM91A1, TRIP12, FUS, IFIT5, LARS2, NAA16, GAS7, SMC1A, SLC27A4, ARF1, ALG11, G6PC3, RAP2A, RALGAPA2, TPMT, GTPBP1, HNMT, PDK1, CHERP, BMP2K, DNAJA1, PFDN4, FCSK, UBE2F, GNAS, DAB2, SRSF3, NAA15, ATP2B1, PSMB2, LRRC8C, CPNE2, CTSZ, CCDC28A, PAF1, AGPAT4, SGTB, ARHGEF1, MTREX, NUDC, VTI1A, EXOSC6, CAMK1, PSMD4, STAT1, MYO9B, FLII, STEAP3, PGM2L1, USP39, RABGAP1, CAPRIN1, RPS6KA1, STX3, SF3B1, RBM5, ARHGAP15, NAGLU, EXOC8, RPS4X, NFKB1, SCRN2, HNRNPF, GMFB, UBE2L3, AKAP13, PPP4R2, ACSS1, ZNF638, CFL2, POLR2H, WASL, SERPINB6, FAM3C, BPNT2, NCBP2, HNRNPR
Column: 42003_2025_8765_MOESM5_ESM.xlsx-Proteins-Gene_Symbol

Paper: PMC12474951 (part 1 of 2)
